Paper: PMC5599028 (part 2 of 2)
Source: Rummagene, which extracts columns of genes from supplementary tables. Genes are given as human symbols even where the study used another organism, and not in the table's order.

Column: pone.0183815.s001.xlsx-Top_1_500_enriched_probes-Unnamed_19
Genes (1151): AASDHPPT ABCB6 ABCC10 ABCC5 ABCC6 ABCD4 ABHD17B ABHD17C ABITRAM ABRACL ABT1 ABTB1 ACBD5 ACP6 ACTA2 ACTG1 ACTR10 ACVR1C ADA ADAM19 ADAM9 ADAMTS5 ADAMTS8 ADAMTS9 ADAT1 ADCK1 ADGRL2 ADGRL4 ADHFE1 ADRB2 AGO4 AGPAT4 AGPAT5 AHCTF1 AKR1B10 ALG13 ALG3 ALG9 AMMECR1 AMMECR1L ANAPC1 ANGEL1 ANKRD33B ANKRD46 ANKRD49 ANKRD52 ANO3 ANP32D ANXA11 AP2S1 AP3M1 APAF1 APBB3 AQP11 AREL1 ARFGEF1 ARHGAP18 ARHGAP28 ARHGAP42 ARHGEF26 ARHGEF3 ARID3A ARID3B ARL5B ARMC7 ARMCX2 ARRDC3 ARSJ ASB13 ASTE1 ATAD2B ATG2B ATL2 ATOSB ATOX1 ATP13A3 ATP5MC2 ATP5ME ATP5MF ATP5MJ ATP6V1G1 ATPAF1 ATXN7L1 AUH B3GLCT B3GNT2 B4GAT1 BACH1 BACH2 BAGE BAK1 BAMBI BAZ2A BAZ2B BBC3 BCL2L11 BEX3 BICC1 BIVM BKGD BMF BMP2K BNIP1 BORA BORCS6 BRD1 BRI3 BRPF1 BRWD1 BRWD3 BTBD7 BTG2 BTRC BZW2 C12orf76 C1orf159 C1orf216 C2orf42 C2orf69 C2orf72 C3orf52 C5orf15 C6orf136 C8orf58 C8orf76 CABYR CACNA2D3 CACNG7 CALM2 CAMK1D CAMKMT CAPN15 CAPRIN1 CARF CASP3 CASP4 CASP5 CASP8 CASTOR1 CBFA2T2 CBLB CCDC157 CCDC28A CCDC68 CCDC71L CCDC87 CCL2 CCL7 CCNA2 CCNE1 CCNE2 CCNJ CCNT2 CCSAP CD274 CD2AP CDC25A CDC25C CDC7 CDCA4 CDH15 CDK8 CDKN1B CDKN1C CDON CEBPG CELF2 CELF6 CEMIP2 CEP55 CEP57L1 CEP76 CERCAM CFAP36 CHAC1 CHD7 CHD9 CHORDC1 CHST10 CHST3 CIAO2A CISH CITED4 CLCN5 CLDN12 CLDN24 CLK2 CLP1 CNOT11 CNOT4 CNOT6 CNOT6L CNRIP1 COIL COL15A1 COL27A1 COL3A1 COL4A1 COL4A5 COL5A2 COL6A1 COLGALT1 COLGALT2 COPS4 COPS7B CORO2A COX10 COX14 COX5A CPA4 CPEB2 CPEB3 CPED1 CPT2 CRADD CRCT1 CREBRF CREBZF CRY2 CRYZ CSGALNACT2 CTAGE1 CTDSPL2 CTPS2 CTSA CTTNBP2 CUTC CXCL12 CXCL2 CXCL6 CYB5R4 CYP1B1 CYP2R1 DCBLD1 DCP1B DCP2 DCTN5 DDHD1 DDI2 DDIT4 DENND11 DENND1B DEPDC1B DEPDC5 DET1 DHRS1 DICER1 DIPK1B DLD DLX5 DNAAF9 DNAJB9 DNAJC19 DNAJC27 DNM3 DNMT3B DOCK10 DOCK4 DOLK DOP1A DORIP1 DPH3 DPY19L1 DTX2 DUS1L DUSP1 DUSP10 DUSP18 DUSP5 DUSP6 DYNLT1 E2F3 E2F4 E2F5 E2F6 E2F7 EAF1 ECE2 ECPAS EDNRA EDRF1 EGR1 EID2B EIF1AD EIF2AK3 EIF4EBP2 ELF4 ELMOD1 ELOVL4 EMP1 ENTPD7 EPAS1 EPC1 EPDR1 EPG5 ERCC6 ERH ERRFI1 ESRP2 ESYT1 ETFDH ETNK1 ETS1 EXOC8 EZH2 FADS3 FAM107B FAM124A FAM135A FAM171A1 FAM193B FAM222B FAM234B FAR1 FAS FASTKD5 FBN2 FBXL22 FBXO10 FBXO3 FBXW7 FEM1B FGF1 FGF2 FGF9 FIGNL2 FLAD1 FMNL1 FNDC3A FNDC3B FNIP2 FOS FOSL1 FOXQ1 FOXRED1 FPGT FPGT-TNNI3K FRAT2 FRK FUCA1 FUT4 FZD6 G2E3 GAL GALE GATA6 GATM GBA2 GCA GFM2 GINS1 GLCCI1 GLE1 GLI2 GLMP GLS GMCL1 GNPDA1 GORAB GPATCH2L GPCPD1 GPR137B GPR15 GPRC5A GPX7 GRB10 GRHL1 GRK3 GTF2B GTPBP2 GXYLT1 H2AZ2 H3-3A H3-4 HAS2 HAT1 HAX1 HBG1 HBP1 HBS1L HEATR5B HECTD2 HECTD3 HERPUD1 HHEX HIC1 HIC2 HIGD2A HIPK1 HIVEP1 HMGA2 HMGB2 HMGCS1 HNRNPH3 HOMEZ HOXA10 HOXA3 HOXA5 HOXA9 HOXB2 HS3ST3B1 HSDL1 HSPA14 HSPG2 HTATIP2 HTR7 HYCC2 IFT20 IFT70A IGDCC3 IGF2 IGF2BP1 IGF2BP3 IKZF2 IL1RAP IL6 IMPA1 IMPA2 ING3 ING4 INPP5A INTS6L IPMK IPPK IQCJ-SCHIP1 IRAK1BP1 IRF9 IRGM ISCA1 ISCU IST1 JADE1 JARID2 JAZF1 JKAMP JPT1 KANK1 KANK4 KBTBD2 KCNA3 KCNK2 KCTD16 KCTD21 KDM3A KDM6A KDM7A KGD4 KHNYN KIAA1958 KIF20A KIFAP3 KLF3 KLHDC3 KLHL28 KLHL3 KMT2C KMT5C KPNA5 KRIT1 KRTAP19-7 KRTAP20-2 LAMA1 LAPTM4A LARP4 LBR LCE2B LCE2C LCOR LEF1 LFNG LGR4 LINS1 LIPA LIPT1 LIPT2 LMBR1L LMNB1 LMO7 LONRF1 LPAR6 LPCAT4 LRATD2 LRIG2 LRIG3 LRRC1 LRRC28 LRRC42 LRRC8B LSM11 LURAP1 LURAP1L LYPD3 LYPLA1 LYPLA2 LYSMD2 MAGOHB MAP2 MAP3K1 MAP3K8 MAP4K2 MAPK6 MAPK8 MAPKAP1 MAPRE3 MARCHF7 MAT2A MATCAP1 MATN3 MAZ MBOAT1 MBTD1 MCL1 MEAK7 MED26 MED28 METAP2 METTL21A METTL9 MFAP3 MICA MICB MIDN MIER3 MIGA1 MIOS MKNK2 MLLT10 MMADHC MMD MMP1 MNT MOGS MON2 MOV10 MPZL3 MRPL15 MRPL20 MRPS35 MRS2 MSL1 MSMO1 MT1A MT1B MT1E MT1H MT1HL1 MT1M MTERF1 MTF1 MTF2 MTFP1 MTHFR MTMR14 MTUS1 MVB12B MYBPHL MYC MYCBP MYLIP N4BP2L1 NAA60 NABP1 NAGK NAP1L5 NAPB NARF NCEH1 NCOA5 NDC1 NDFIP2 NDUFA12 NDUFA2 NDUFAF6 NDUFB5 NDUFV3 NECAP1 NECTIN2 NET1 NFATC3 NFS1 NGF NHEJ1 NHLRC2 NHLRC3 NID1 NKX6-2 NLK NLRX1 NME6 NNT NOD1 NOL4L NOP10 NPC2 NPEPPS NPHP3 NR1D2 NR4A1 NR6A1 NREP NTAQ1 NUAK2 NUP133 NUP50 OPA3 OR10Q1 OTUD4 OXA1L P2RX5 P3H2 PABPC1 PABPC3 PABPC5 PACC1 PAFAH1B2 PANK1 PANK3 PAPPA PAQR3 PARP1 PBX3 PCGF3 PCMTD2 PCTP PCYOX1L PDCD1LG2 PDE4B PDE4DIP PDE7A PDE7B PDGFA PDHX PDIK1L PDLIM7 PDP2 PDSS1 PELI1 PER3 PEX11B PEX13 PFKFB4 PGAP4 PGAP6 PGGT1B PGM2L1 PHC2 PHF12 PHF19 PHF5A PHLDB2 PHLPP2 PIAS4 PIEZO1 PIGC PIGP PIGU PISD PKDCC PKIA PKN2 PLAG1 PLAGL1 PLAGL2 PLCL1 PLD3 PLEKHA1 PLK3 PLN PLOD2 PLSCR4 PNKD PNN PNP PNPLA8 PNRC2 POLR1B POTEF POTEI POTEM POU2F1 PPARG PPFIA3 PPIF PPM1A PPM1B PPP1CA PPP1CC PPP1R15B PPP1R3C PPP1R3D PPP2R2A PPT1 PPT2 PRCD PRDM1 PRDM2 PRDM5 PRKAA1 PRKAG2 PRKCD PRKX PROSER1 PRPS1 PRPS1L1 PRR5-ARHGAP8 PRR5L PRSS35 PRUNE1 PSENEN PSKH1 PSMA6 PTAR1 PTEN PTGR3 PTHLH PTPN13 PTPN3 PTPRD PTPRJ PUDP PWWP2A RAB1A RAB28 RAD17 RAD9A RAG1 RALGAPB RAMAC RANBP2 RAPGEF6 RARB RARS1 RASA2 RASD1 RASSF3 RB1 RBFOX2 RBM12B RBM15B RBM24 RBM38 RBMS1 RCE1 RCHY1 RECK RFC3 RFFL RFX7 RGS16 RGS2 RHEBL1 RHOB RHOBTB1 RIC1 RIMKLA RIMKLB RIPOR2 RIT2 RNF122 RNF138 RNF141 RNF170 RNF38 RNF41 RNFT1 RNMT ROR1 RPGRIP1L RPIA RPL23 RPN2 RPS6KA5 RPUSD3 RREB1 RRP8 RTKN RUFY3 RUNX1 S100A1 S100A11 S1PR1 SALL4 SASS6 SATB2 SCARB1 SCHIP1 SCML1 SDF2 SDHB SDHD SEC24A SECISBP2 SECISBP2L SEMA4C SEMA7A SEPTIN8 SERPINB9 SERPINE2 SERTAD1 SERTAD3 SESN1 SESN2 SETD1B SETD6 SETDB1 SFXN1 SFXN2 SGK1 SGK3 SGTA SH2D1A SHISA5 SHLD2 SHPRH SIAH1 SIKE1 SIRT1 SIRT4 SKIDA1 SKP2 SLAMF1 SLAMF9 SLC10A7 SLC16A6 SLC17A5 SLC18B1 SLC19A2 SLC25A13 SLC25A37 SLC25A53 SLC26A6 SLC2A14 SLC2A3 SLC35A4 SLC35D2 SLC35F5 SLC38A6 SLC38A9 SLC39A8 SLC40A1 SLC46A3 SLC5A6 SLC61A1 SLC67A2 SLC6A19 SLC75A1 SLC7A2 SLC7A6 SLC9B1 SMAD7 SMARCAD1 SMARCD2 SMCO4 SMIM13 SMIM3 SNAI1 SNAPIN SNN SNX16 SNX24 SNX4 SOCS1 SOCS3 SOS2 SOX5 SPATA2 SPATA6 SPATC1L SPCS1 SPG7 SPHK2 SPOPL SPPL2A SPPL2B SPRR2E SPRY1 SPRY4 SPRYD4 SRD5A1 SRD5A3 SRGAP3 SRR SS18L1 SSH2 ST3GAL6 STARD13 STK35 STK38L STK39 STK40 STRADB STX12 STX3 STYK1 SUCO SWSAP1 SYNJ2BP-COX16 SYNRG SYVN1 TAC4 TANC1 TARBP2 TBC1D22B TBC1D7 TBK1 TBP TBPL1 TBX4 TCF7L1 TCP11L2 TDG TDP1 TEKT4 TENT5A TET1 TET2 TFAM TFAP2E TFPI2 TGFBR2 TGFBR3 THAP5 THEM4 TICRR TIMM8B TLK1 TLNRD1 TM2D2 TMA7 TMC7 TMCC1 TMED5 TMEM101 TMEM106A TMEM131L TMEM134 TMEM150A TMEM154 TMEM164 TMEM167A TMEM177 TMEM18 TMEM234 TMEM245 TMEM253 TMEM267 TMEM50B TMEM64 TMPO TMSB15B TMTC4 TMUB1 TNFAIP3 TNFRSF11B TNFRSF12A TNFSF10 TNFSF4 TNFSF9 TNRC6A TOR2A TP53INP1 TRAM1L1 TRANK1 TRAPPC1 TRAPPC13 TRAPPC14 TRIB1 TRIB2 TRIM23 TSC22D2 TSC22D3 TSPAN9 TSPYL1 TTC17 TTC9C TTLL11 TUSC2 TXNDC12 U2SURP UBAP2 UBN2 UBTD2 UBXN8 UCHL3 UGT3A2 UHMK1 ULK3 UQCC6 UQCR10 UROS USP10 USP25 USP37 USP40 USP44 USP45 USPL1 UTY VAMP3 VAPB VCPKMT VMAC VPS36 VPS4B VPS50 VRK3 WASF1 WDCP WEE1 WHRN WIPI1 WSB1 XKR8 XPO6 XYLT2 YOD1 YRDC YTHDF2 YTHDF3 ZBED4 ZBTB34 ZBTB39 ZBTB49 ZBTB5 ZC3H12C ZCCHC10 ZCCHC2 ZCCHC3 ZCCHC8 ZCCHC9 ZDHHC13 ZEB2 ZFAND3 ZFAND5 ZFHX3 ZFHX4 ZFP36 ZFP36L1 ZFP37 ZFYVE16 ZFYVE26 ZHX1-C8orf76 ZKSCAN3 ZKSCAN4 ZNF100 ZNF107 ZNF121 ZNF136 ZNF138 ZNF141 ZNF180 ZNF195 ZNF208 ZNF211 ZNF217 ZNF222 ZNF236 ZNF248 ZNF253 ZNF254 ZNF257 ZNF266 ZNF267 ZNF273 ZNF281 ZNF282 ZNF284 ZNF3 ZNF318 ZNF320 ZNF337 ZNF341 ZNF343 ZNF346 ZNF35 ZNF362 ZNF420 ZNF429 ZNF430 ZNF432 ZNF439 ZNF44 ZNF442 ZNF473 ZNF479 ZNF486 ZNF493 ZNF514 ZNF518A ZNF543 ZNF549 ZNF567 ZNF579 ZNF594 ZNF595 ZNF606 ZNF615 ZNF623 ZNF626 ZNF658 ZNF662 ZNF669 ZNF675 ZNF676 ZNF678 ZNF680 ZNF681 ZNF682 ZNF689 ZNF699 ZNF700 ZNF709 ZNF710 ZNF714 ZNF718 ZNF721 ZNF726 ZNF727 ZNF728 ZNF729 ZNF730 ZNF732 ZNF736 ZNF737 ZNF738 ZNF74 ZNF772 ZNF783 ZNF791 ZNF792 ZNF816 ZNF823 ZNF83 ZNF844 ZNF846 ZNF85 ZNF880 ZNF891 ZNF91 ZNF92 ZNF93 ZNF99 ZNFX1 ZNRF2 ZPLD1 ZSCAN29 ZSCAN30 ZSWIM4 ZSWIM5 ZSWIM6 ZSWIM7

Column: pone.0183815.s001.xlsx-MiRNA-targetomes-S1_Table_Top_1_500_Ago2-IP-enriched_probes_of_each_IP_experiment_and_the_identified_genes_in_the_miRNA-targetomes
Genes (878): AASDHPPT ABCB10 ABCB6 ABCC5 ABCC6 ABHD17B ABHD17C ABT1 ABTB1 ACBD5 ACTR10 ACVR2B ADA ADAMTS8 ADAMTS9 ADCK1 ADGRL2 ADHFE1 ADM ADNP2 ADRB2 AGPAT5 AHCTF1 AHNAK AKR1B10 ALG13 ALG3 ALG9 ALOX5AP AMER1 AMMECR1 AMMECR1L ANKRD33B ANKRD46 ANKRD49 ANKRD52 ANXA11 AP1S3 AP2S1 AP3M1 APAF1 APBB3 AQP11 AREL1 ARFGEF1 ARHGAP28 ARHGAP42 ARHGEF26 ARID2 ARID3A ARID3B ARL5B ARMC7 ARMC8 ARMCX2 ARPC2 ARRDC3 ASB13 ASTE1 ATAD2B ATG10 ATL2 ATOX1 ATP13A3 ATP5MC2 ATP6V0D1 ATP6V1G1 ATPAF1 ATXN1 ATXN7L3 B3GNT2 B3GNT5 BACH1 BACH2 BAK1 BAZ2A BAZ2B BBC3 BBIP1 BCL2L11 BKGD BMF BRD1 BRI3 BRWD1 BRWD3 BTBD7 BTG2 BTRC BZW2 C12orf76 C1QTNF6 C1orf159 C1orf52 C2orf69 C3orf52 C5orf15 C6orf136 C8orf58 C8orf76 CABYR CACNB2 CAMKMT CAPRIN1 CARF CARNMT1 CASP3 CASP4 CASP5 CASP8 CASTOR1 CAV2 CBFA2T2 CBX2 CCDC28A CCDC28B CCDC71L CCL2 CCL7 CCNA2 CCNE1 CCNJ CCSAP CD200 CD274 CD2AP CDC25A CDC25C CDC7 CDCA4 CDK8 CDKN1B CDKN1C CEMIP2 CEP55 CEP76 CERCAM CHAC1 CHD7 CHD9 CHIC1 CIAO2A CISH CITED4 CLDN11 CLDN12 CLDN24 CLP1 CNOT11 CNOT4 CNOT6 CNOT6L COIL COL15A1 COL24A1 COL27A1 COL3A1 COL4A1 COL4A5 COL5A2 COL6A1 COLGALT1 COPS4 COX10 COX14 CPA4 CPEB2 CPEB3 CPT2 CRADD CREBRF CRY2 CTDSPL2 CTPS2 CTSA CTTNBP2 CUTC CXCL12 CXCL2 CXCL8 CYB5R3 CYP1B1 CYP2R1 DAB2 DCAF12 DCBLD1 DCP1B DCP2 DDHD1 DDIT4 DENND1B DENND4C DENND6A DEPDC1B DEPDC5 DICER1 DLX5 DNAJB9 DNAJC19 DNAJC27 DNMT3B DOCK10 DOCK4 DOP1A DORIP1 DPH3 DPY19L1 DUS1L DUSP1 DUSP10 DUSP16 DUSP18 DUSP5 DUSP6 DYNLT1 E2F3 E2F5 E2F6 E2F7 ECE2 EGR1 EIF1AD EIF4E2 EIF4EBP2 ELOVL4 EMP1 ENTPD7 EPAS1 EPB41L4B EPC1 EPDR1 EPG5 ERCC6 ERH ESYT1 ETFDH ETNK1 ETS1 EXOC8 EZH2 FAM124A FAM135A FAM193B FAM222B FAM234B FASTKD5 FBXO10 FBXO3 FBXW7 FEM1B FGF2 FIGN FIGNL2 FKTN FMO4 FMO5 FNDC3B FNIP1 FNIP2 FOS FOXN2 FOXQ1 FPGT FRAT2 FSCN1 FUCA1 FUT4 FYTTD1 FZD6 GATA6 GBA2 GCA GEMIN2 GINS1 GLCCI1 GLI2 GLMN GLMP GLS GMCL1 GORAB GPATCH2L GPCPD1 GPR137B GPRC5A GPX7 GSAP GTF2B GTPBP2 H2AZ2 H3-3A HAPLN3 HAT1 HAUS3 HBG1 HBP1 HBS1L HECTD2 HERPUD1 HIC1 HIC2 HIGD2A HIVEP1 HMGA2 HMGB2 HMGCS1 HNRNPH3 HOMEZ HOXA10 HOXA3 HOXA5 HOXA9 HOXB2 HS1BP3 HSPA14 HSPG2 HTATIP2 HYCC2 IBA57 IFT20 IGF2 IGF2BP1 IGF2BP3 IKZF2 IL1RAP IL6 IL6R IMPA1 ING3 ING4 INPP5A INTS6L IPMK IPPK IQCJ-SCHIP1 IREB2 IRGM ISCA1 ISCU ISLR JADE1 JARID2 JAZF1 KANK1 KAT6A KBTBD7 KCNA3 KCNRG KCNT2 KCTD16 KCTD21 KCTD3 KDM3A KDM5B KDM6A KGD4 KHNYN KIAA1958 KIT KLHDC3 KLHL28 KLHL3 KMT5B KMT5C KPNA5 KRTAP19-7 L3MBTL1 LAMA2 LAMC1 LAPTM4A LARP4 LBR LCORL LEF1 LFNG LGR4 LIG4 LINS1 LIPA LIPT2 LMBR1L LMNB1 LMO7 LOXL2 LPAR6 LRIG3 LRRC1 LRRC8B LSM11 LURAP1 LURAP1L LYPD3 LYSMD2 LYSMD4 MACIR MAP3K1 MAP3K8 MAP4K2 MAP4K3 MAPK6 MAPK8 MARCHF7 MAT2A MATCAP1 MAZ MBOAT1 MBTD1 MCL1 MCU MEAF6 MEAK7 MED26 METAP2 METTL21A MEX3B MFAP3 MICB MIDN MIER3 MIGA1 MKNK2 MLLT10 MMADHC MMD MNT MON2 MOV10 MRPL15 MRPL20 MRS2 MSL1 MSL3 MT1B MT1E MT1M MTERF1 MTF1 MTF2 MTFP1 MTHFR MVB12B MYC MYCBP MYLIP N4BP2L1 NAA60 NABP1 NAP1L3 NAPB NASP NCEH1 NDFIP2 NDUFAF6 NDUFV3 NECTIN2 NET1 NFS1 NHEJ1 NHLRC3 NID1 NKRF NLK NLRX1 NNT NOD1 NOL4L NOP10 NPEPPS NPHP3 NR6A1 NRAS NREP NUAK2 NUDCD1 NUP153 NUP58 OPA3 OTUD3 OTUD4 OXA1L P3H2 PABPC1 PABPC3 PAFAH1B2 PAN2 PANK3 PARD6B PBX3 PCGF3 PCMTD2 PCTP PCYOX1L PDCD1LG2 PDE7A PDE7B PDGFA PDHX PDLIM7 PDS5B PDSS1 PELI1 PER3 PEX11B PEX13 PFKFB4 PGAP1 PGAP4 PGAP6 PGM2L1 PHF19 PHF20L1 PIGC PKDCC PKIA PKN2 PLAG1 PLAGL1 PLAGL2 PLEKHA1 PLK3 PLOD2 PMP22 PNN PNP PNRC2 POU2F1 PPFIA3 PPIC PPIF PPM1A PPP1CA PPP1CC PPP1R15B PPP1R3D PPP2R2A PPT1 PPT2 PRDM1 PRDM2 PRDM5 PRELID2 PRKAA1 PRKAG2 PRKX PRPS1L1 PRR5L PSKH1 PSMA6 PTAR1 PTEN PTGR3 PTPN3 PUDP PXYLP1 QRFP RAB1A RAB28 RAD17 RAD9A RALGAPB RAMAC RANBP2 RAP2C RARB RARS1 RASA2 RASD1 RASSF3 RB1 RBFOX2 RBM15B RBM24 RBM38 RBMS1 RC3H2 RCC2 RCE1 RCHY1 RECK RFFL RFX7 RGS2 RHEBL1 RHOB RHOBTB1 RIC1 RIPOR2 RIT2 RMND5A RNF138 RNF170 RNF38 RNFT1 RNMT RPN2 RPUSD3 RRP8 RSPH14 RTKN RUNX1 S100A11 S100PBP SACM1L SACS SAMTOR SATB2 SCHIP1 SCML2 SDCBP SDHD SEC24A SECISBP2 SECISBP2L SEMA7A SERTAD3 SESN1 SETD6 SETDB1 SFT2D3 SGK1 SGK3 SHISA5 SHPRH SIAH1 SIKE1 SIRT1 SIRT4 SKP2 SLAIN2 SLAMF9 SLC10A7 SLC14A1 SLC17A5 SLC18B1 SLC19A2 SLC25A13 SLC25A37 SLC26A6 SLC2A14 SLC2A3 SLC35D2 SLC35F5 SLC39A10 SLC40A1 SLC45A4 SLC46A3 SLC4A7 SLC5A6 SLC67A2 SLC71A1 SLC9B1 SMARCAD1 SMIM13 SMIM3 SNN SNRK SNX24 SNX4 SOCS1 SOCS3 SOCS7 SOS2 SOWAHC SOX5 SPATA7 SPCS1 SPG7 SPRY1 SPRY4 SPRYD4 SRD5A1 SRD5A3 SS18L1 SSH2 STARD13 STK38L STK39 STK40 STX3 SUCO SWSAP1 SYNRG SYVN1 TAF11 TANC1 TARBP2 TBC1D22B TBC1D7 TBP TBPL1 TCF7L1 TCP11L2 TDG TEKT4 TET1 TET2 TFAM TICRR TIMM8B TLNRD1 TLR4 TM2D2 TMA7 TMED5 TMEM101 TMEM121B TMEM131L TMEM134 TMEM150A TMEM167A TMEM177 TMEM18 TMEM245 TMEM253 TMEM258 TMEM267 TMEM64 TMTC3 TMTC4 TNFAIP3 TNFRSF11B TNFSF10 TNFSF9 TNRC6A TOR2A TP53INP1 TRANK1 TRAPPC1 TRAPPC14 TRIB1 TRIB2 TRIM23 TRMT10A TSC22D2 TSC22D3 TSPAN9 TTC17 TTLL11 TUSC2 TXNIP UBN2 UBTD2 UBXN8 UCHL3 UHMK1 ULK3 UQCC6 UQCR10 USP10 USP28 USP37 USP40 USP44 USP45 USPL1 VCPKMT VMAC VPS36 VPS4B VRK3 WASF1 WEE1 WIPI1 XKR8 XXYLT1 XYLT2 YOD1 YRDC YTHDF3 ZBED4 ZBTB34 ZBTB39 ZBTB5 ZCCHC10 ZCCHC2 ZCCHC3 ZCCHC8 ZCCHC9 ZDHHC12 ZDHHC13 ZEB2 ZFAND3 ZFAND5 ZFHX3 ZFHX4 ZFP36 ZFP36L1 ZFP37 ZFYVE16 ZFYVE26 ZHX1-C8orf76 ZKSCAN3 ZKSCAN4 ZNF100 ZNF107 ZNF121 ZNF136 ZNF138 ZNF141 ZNF180 ZNF195 ZNF208 ZNF217 ZNF253 ZNF254 ZNF257 ZNF266 ZNF267 ZNF268 ZNF273 ZNF275 ZNF280B ZNF281 ZNF3 ZNF320 ZNF341 ZNF343 ZNF346 ZNF35 ZNF362 ZNF429 ZNF430 ZNF439 ZNF44 ZNF473 ZNF479 ZNF486 ZNF492 ZNF493 ZNF518A ZNF530 ZNF543 ZNF567 ZNF572 ZNF594 ZNF595 ZNF626 ZNF644 ZNF658 ZNF662 ZNF675 ZNF676 ZNF678 ZNF682 ZNF699 ZNF700 ZNF714 ZNF718 ZNF721 ZNF726 ZNF727 ZNF728 ZNF729 ZNF730 ZNF732 ZNF736 ZNF737 ZNF738 ZNF783 ZNF791 ZNF792 ZNF816 ZNF823 ZNF827 ZNF844 ZNF85 ZNF879 ZNF880 ZNF91 ZNF92 ZNF93 ZNF99 ZNFX1 ZNRF2 ZSCAN29 ZSWIM4 ZSWIM6 ZSWIM7

Column: pone.0183815.s001.xlsx-MiRNA-targetomes-Unnamed_3
Genes (857): AASDHPPT ABCB6 ABCC5 ABCC6 ABHD17B ABHD17C ABITRAM ABRACL ABT1 ABTB1 ACBD5 ACTA2 ACTG1 ACTR10 ADA ADAMTS5 ADAMTS8 ADGRL2 ADGRL4 ADHFE1 ADRB2 AGPAT4 AGPAT5 AHCTF1 AKR1B10 ALG13 ALG3 ALG9 AMMECR1 ANKRD33B ANKRD46 ANKRD49 ANO3 AP3M1 APAF1 APBB3 AQP11 AREL1 ARFGEF1 ARHGAP18 ARHGAP28 ARHGAP42 ARHGEF3 ARID3A ARID3B ARL5B ARMCX2 ARRDC3 ARSJ ASB13 ASTE1 ATAD2B ATG2B ATL2 ATOSB ATOX1 ATP13A3 ATP5MC2 ATP5ME ATP5MJ ATP6V1G1 ATPAF1 AUH B3GLCT B4GAT1 BACH1 BACH2 BAK1 BAZ2A BAZ2B BBC3 BCL2L11 BICC1 BIVM BMF BNIP1 BORA BRI3 BRWD1 BRWD3 BTBD7 BTG2 BTRC BZW2 C12orf76 C1orf159 C1orf216 C2orf42 C2orf69 C3orf52 C5orf15 C6orf136 C8orf58 C8orf76 CABYR CACNG7 CALM2 CAMK1D CAPRIN1 CARF CASP3 CASP4 CASP5 CASTOR1 CBFA2T2 CCDC28A CCL2 CCL7 CCNA2 CCNE1 CCNE2 CCNJ CCNT2 CCSAP CD2AP CDC25A CDC25C CDC7 CDH15 CDK8 CDKN1B CDKN1C CEBPG CELF2 CELF6 CEMIP2 CEP55 CEP57L1 CEP76 CERCAM CHAC1 CHD7 CHD9 CHORDC1 CIAO2A CISH CITED4 CLDN12 CLDN24 CNOT4 CNOT6 CNOT6L COIL COL27A1 COL3A1 COL4A1 COL4A5 COL5A2 COPS4 COPS7B CORO2A COX10 COX14 COX5A CPA4 CPEB2 CPEB3 CPT2 CRCT1 CREBRF CRY2 CRYZ CTDSPL2 CTPS2 CTSA CTTNBP2 CUTC CXCL12 CXCL2 CYB5R4 CYP1B1 CYP2R1 DCBLD1 DCP1B DCP2 DDHD1 DDI2 DENND1B DICER1 DIPK1B DLD DNAJB9 DNAJC19 DNAJC27 DNM3 DNMT3B DOCK10 DOCK4 DOLK DOP1A DORIP1 DPH3 DPY19L1 DUS1L DUSP1 DUSP10 DUSP18 DUSP5 DUSP6 DYNLT1 E2F3 E2F5 E2F6 E2F7 EAF1 ECE2 ECPAS EGR1 EIF2AK3 EIF4EBP2 ELF4 ELOVL4 EMP1 ENTPD7 EPAS1 EPC1 EPDR1 EPG5 ERCC6 ERH ETFDH ETNK1 ETS1 EXOC8 EZH2 FADS3 FAM124A FAM135A FAM193B FAM222B FAM234B FAR1 FASTKD5 FBN2 FBXO10 FBXO3 FBXW7 FEM1B FGF2 FGF9 FIGNL2 FNDC3A FNDC3B FNIP2 FOS FPGT FPGT-TNNI3K FRAT2 FUCA1 FUT4 FZD6 GAL GATA6 GATM GBA2 GCA GINS1 GLCCI1 GLI2 GLMP GLS GMCL1 GORAB GPATCH2L GPCPD1 GPR137B GPRC5A GPX7 GRK3 GTF2B GTPBP2 H2AZ2 H3-3A HAS2 HAT1 HAX1 HBG1 HBP1 HBS1L HEATR5B HECTD2 HERPUD1 HHEX HIC1 HIC2 HIVEP1 HMGA2 HMGB2 HMGCS1 HNRNPH3 HOMEZ HOXA3 HOXA9 HOXB2 HSPA14 HSPG2 HTATIP2 HTR7 HYCC2 IGDCC3 IGF2 IGF2BP1 IGF2BP3 IKZF2 IL1RAP IL6 IMPA1 ING3 INPP5A INTS6L IPMK IPPK IQCJ-SCHIP1 IRF9 IRGM ISCA1 ISCU JARID2 JAZF1 JKAMP JPT1 KANK1 KBTBD2 KCNA3 KCNK2 KCTD16 KCTD21 KDM3A KDM6A KDM7A KGD4 KIAA1958 KIFAP3 KLF3 KLHDC3 KLHL28 KLHL3 KMT2C KMT5C KPNA5 KRIT1 KRTAP19-7 KRTAP20-2 LAMA1 LAPTM4A LARP4 LBR LCE2C LEF1 LFNG LGR4 LIPA LIPT2 LMBR1L LMO7 LONRF1 LPAR6 LPCAT4 LRATD2 LRIG2 LRIG3 LRRC1 LRRC42 LRRC8B LSM11 LURAP1 LURAP1L LYPLA1 LYPLA2 LYSMD2 MAGOHB MAP2 MAP3K1 MAP3K8 MAP4K2 MAPK6 MAPK8 MARCHF7 MAT2A MATCAP1 MAZ MBOAT1 MBTD1 MEAK7 METTL21A MFAP3 MIDN MIER3 MIGA1 MKNK2 MLLT10 MMADHC MMD MMP1 MNT MOGS MON2 MOV10 MPZL3 MRPL15 MRPL20 MRS2 MSL1 MT1A MT1B MT1E MT1M MTERF1 MTF2 MTFP1 MTHFR MVB12B MYC MYCBP MYLIP NABP1 NARF NCEH1 NCOA5 NDFIP2 NDUFA12 NDUFA2 NDUFAF6 NDUFB5 NDUFV3 NECAP1 NECTIN2 NET1 NFS1 NGF NHEJ1 NHLRC3 NLK NLRX1 NNT NOD1 NOL4L NOP10 NPEPPS NPHP3 NR4A1 NR6A1 NREP NTAQ1 NUAK2 NUP50 OPA3 OTUD4 OXA1L P3H2 PABPC1 PABPC3 PABPC5 PACC1 PAFAH1B2 PANK1 PAQR3 PBX3 PCGF3 PCMTD2 PCTP PCYOX1L PDCD1LG2 PDE4B PDE7A PDE7B PDHX PDLIM7 PDP2 PDSS1 PELI1 PEX11B PEX13 PFKFB4 PGAP4 PGAP6 PGM2L1 PHF19 PHF5A PIEZO1 PIGC PIGP PIGU PKDCC PKIA PKN2 PLAG1 PLAGL1 PLAGL2 PLEKHA1 PLK3 PLN PLOD2 PLSCR4 PNP PNPLA8 PNRC2 POTEF POTEM POU2F1 PPIF PPM1A PPP1CA PPP1CC PPP1R15B PPP1R3C PPP1R3D PPT1 PPT2 PRDM1 PRDM2 PRDM5 PRKAA1 PRKAG2 PRKX PRPS1 PRPS1L1 PRR5L PSKH1 PSMA6 PTEN PTGR3 PTHLH PTPN3 PWWP2A RAB1A RAB28 RAD17 RAD9A RALGAPB RAMAC RANBP2 RARS1 RASA2 RASD1 RB1 RBM12B RBM15B RBM24 RBMS1 RCE1 RCHY1 RECK RFC3 RFFL RFX7 RGS16 RGS2 RHEBL1 RHOBTB1 RIC1 RIMKLB RIPOR2 RIT2 RNF138 RNF141 RNF170 RNF38 RNF41 RNFT1 RNMT ROR1 RPGRIP1L RPIA RPL23 RPN2 RPUSD3 RREB1 RRP8 RTKN RUFY3 RUNX1 S100A1 S100A11 SALL4 SATB2 SCHIP1 SCML1 SDHD SEC24A SECISBP2 SECISBP2L SEMA7A SERPINB9 SERPINE2 SERTAD3 SESN1 SESN2 SETD6 SFXN1 SGK1 SGK3 SHISA5 SIAH1 SIRT1 SIRT4 SKIDA1 SKP2 SLAMF9 SLC10A7 SLC16A6 SLC17A5 SLC19A2 SLC25A13 SLC25A37 SLC25A53 SLC26A6 SLC2A14 SLC2A3 SLC35D2 SLC35F5 SLC38A6 SLC38A9 SLC39A8 SLC40A1 SLC46A3 SLC5A6 SLC67A2 SLC7A6 SLC9B1 SMARCAD1 SMCO4 SMIM13 SMIM3 SNAPIN SNN SNX16 SNX24 SNX4 SOCS1 SOS2 SPCS1 SPG7 SPRR2E SPRY1 SPRY4 SPRYD4 SRD5A3 SS18L1 SSH2 ST3GAL6 STARD13 STK35 STK38L STK39 STK40 STRADB STX12 STX3 SUCO SWSAP1 SYNJ2BP-COX16 SYNRG SYVN1 TAC4 TANC1 TARBP2 TBC1D7 TBP TBPL1 TCF7L1 TDG TEKT4 TENT5A TET1 TET2 TFAM TGFBR2 THAP5 THEM4 TICRR TIMM8B TLK1 TLNRD1 TM2D2 TMA7 TMED5 TMEM101 TMEM106A TMEM131L TMEM150A TMEM167A TMEM177 TMEM245 TMEM267 TMEM50B TMEM64 TMSB15B TMTC4 TNFAIP3 TNFRSF11B TNFRSF12A TNFSF10 TNFSF4 TNFSF9 TNRC6A TOR2A TP53INP1 TRANK1 TRAPPC1 TRAPPC13 TRAPPC14 TRIB1 TRIM23 TSC22D2 TSC22D3 TSPAN9 TSPYL1 TTC17 TTC9C TTLL11 TUSC2 U2SURP UBN2 UBTD2 UBXN8 UCHL3 UGT3A2 UHMK1 ULK3 UQCC6 UQCR10 USP10 USP37 USP40 USP44 USP45 USPL1 UTY VAPB VCPKMT VMAC VPS36 VPS4B VRK3 WASF1 WDCP WEE1 WHRN WIPI1 WSB1 XKR8 XPO6 XYLT2 YOD1 YRDC YTHDF2 YTHDF3 ZBED4 ZBTB34 ZBTB39 ZBTB49 ZBTB5 ZCCHC10 ZCCHC2 ZCCHC3 ZCCHC8 ZCCHC9 ZDHHC13 ZEB2 ZFAND3 ZFAND5 ZFHX3 ZFHX4 ZFP36 ZFP36L1 ZFP37 ZFYVE16 ZFYVE26 ZHX1-C8orf76 ZKSCAN4 ZNF100 ZNF107 ZNF121 ZNF136 ZNF138 ZNF141 ZNF180 ZNF195 ZNF208 ZNF211 ZNF217 ZNF222 ZNF253 ZNF254 ZNF257 ZNF266 ZNF267 ZNF273 ZNF281 ZNF284 ZNF3 ZNF320 ZNF341 ZNF346 ZNF35 ZNF362 ZNF429 ZNF430 ZNF439 ZNF44 ZNF442 ZNF473 ZNF479 ZNF486 ZNF493 ZNF543 ZNF549 ZNF567 ZNF579 ZNF595 ZNF606 ZNF615 ZNF626 ZNF658 ZNF662 ZNF669 ZNF675 ZNF676 ZNF678 ZNF680 ZNF681 ZNF682 ZNF699 ZNF700 ZNF709 ZNF714 ZNF718 ZNF721 ZNF726 ZNF727 ZNF728 ZNF729 ZNF730 ZNF732 ZNF736 ZNF737 ZNF738 ZNF783 ZNF791 ZNF792 ZNF816 ZNF823 ZNF844 ZNF846 ZNF85 ZNF880 ZNF91 ZNF92 ZNF93 ZNF99 ZNFX1 ZPLD1 ZSCAN29 ZSWIM4 ZSWIM6 ZSWIM7
